Gene lists read by software from the paper's tables and supplementary files (Rummagene). Names were converted to human gene symbols, whatever the organism studied; row order is not kept.

Genes (20): POLR3A, ZBTB5, CDH7, SEMA5A, TUBB3, KCNJ5, EPN3, PNPLA6, PHAX, TBC1D8, SCN2A, CPAP, MON1A, ZSWIM8, PITX2, ASB13, LGR5, NT5C1A, IL4I1, SYT11
Column: 12862_2018_Article_1181.nxml--GeneID
Caption: which can lead to spurious dN/dS calculation [9], 700 out of 9665 gene sequences (7.**2**)  Significantly evolving genes shared or with similar gene functions between aquatic Common and Red-throated loons (Gavia lineage) and Adelie Penguin (Pygoscelis adelie). Gene omega values of 999 indicate a lack of nonsynonymous mutations, but are retained where the other lineage contains nonsynonymous mutationsATAD2BBMP6BAMBICALHM3CIB1CDHR1CDH7CHEK2DDX11DDX55MAT1AMRPL41MRPS30RNF144BRNF151RNF122RNF14RNF150SLC15A4SLC22A4SLC30A8SLC20A1SLC32A1SLC4A8SLC5A12TBC1D24TBC1D8WDR31

Genes (28): SLC15A4, DDX11, MAT1A, TBC1D8, SLC22A4, WDR31, CDHR1, ATAD2B, BAMBI, CALHM3, TBC1D24, MRPS30, RNF151, DDX55, CDH7, RNF150, SLC5A12, MRPL41, CIB1, SLC20A1, SLC30A8, RNF122, CHEK2, BMP6, SLC32A1, RNF144B, SLC4A8, RNF14
Column: 12862_2018_Article_1181.nxml--GENE

Paper: PMC5921391
